Paper: PMC8243535
Source: Rummagene, which extracts columns of genes from supplementary tables. Genes are given as human symbols even where the study used another organism, and not in the table's order.

Column: 40246_2021_Article_341.nxml--Genes
Caption: cells in liver cancer were analyzed through the TIMER-related modules. As shown in Table **3**  Correlation analysis between CDK1, HMMR, PTTG1, and TTK and related immune markers in immune cells, as evaluated using TIMERCorCD8+ T cellCD8BT cell (general)CD3ECD2B cellCD79AMonocyteCD115TAMCD68IL10M1 macrophageIRF5COX2M2 MacrophageVSIG4MS4A4ANeutrophilsCD11bCCR7Natural killer cellKIR2DL1KIR2DS4Dendritic cellCD1CNRP1PDL1Th lSTAT1TBX21CD4IFNGTh 2STAT6CXCR4CCR4TregCCR8STAT5BTGFB1T cell exhaustionCTLA4LAG3TIM-3GZMB
Genes (41): ANLN ASPM AURKA BIRC5 BUB1B CCNB1 CCNB2 CDC20 CDK1 CDKN3 CENPF CENPK CKAP2 DLGAP5 DTL ECT2 GMNN HELLS HMMR KIF20A KIF4A MAD2L1 MCM6 MELK NCAPG NDC80 NEK2 NUF2 PBK PCLAF PRC1 PTTG1 RACGAP1 RAD51AP1 RRM2 SACK1D TOP2A TTK TYMS UBE2T UHRF1

Column: 40246_2021_Article_341.nxml--Description
Genes (31): CCR4 CCR7 CCR8 CD1C CD2 CD274 CD3E CD4 CD68 CD79A CD8B CSF1R CTLA4 CXCR4 GZMB IFNG IL10 IRF5 KIR2DL1 KIR2DS4 LAG3 MS4A4A MT-CO2 NRP1 STAT1 STAT5B STAT6 STIM1 TBX21 TGFB1 VSIG4
